Paper: PMC11871472
Gene lists read by software from the paper's tables and supplementary files (Rummagene). Names were converted to human gene symbols, whatever the organism studied; row order is not kept.

Column: main.nxml-Table_1-Target_protein
Genes (6): PRMT5, PRMT1, PRMT7, PRMT6, PRMT3, CARM1

Column: mmc1.pdf-0-PRMT_members
Genes (8): PRMT3, PRMT5, PRMT1, CARM1, PRMT6, PRMT7, PRMT2, PRMT8
